Paper: PMC2723672
Gene lists read by software from the paper's tables and supplementary files (Rummagene). Names were converted to human gene symbols, whatever the organism studied; row order is not kept.

Column: 12177_2009_Article_9026.nxml--Cytokines
Caption: Th**2**  Cytokines in retina neural protectionIFN-b1aIFN-b1bIFN-gIL-1IL-1bIL-2IL-4AnimalsIL-6IL-10IL-27STAT3TNF-aLeukocyte recruitmentT autoimmunity
Genes (8): IL10, IL1B, IL2, IL27, IL4, IL6, STAT3, TNF
